Paper: PMC11530818
Gene lists read by software from the paper's tables and supplementary files (Rummagene). Names were converted to human gene symbols, whatever the organism studied; row order is not kept.

Column: mmc1.pdf-0-CHEK2
Genes (6): ERCC1, ERCC5, ERCC4, ERCC2, ERCC8, ERCC6

Column: mmc1.pdf-0-XPA
Genes (6): ALK, DICER1, CDK4, AKT1, XPC, GNA11

Column: mmc2.xlsx-S1_Germline_genes-Tumor-related_predisposition_genes
Genes (90): MUTYH, RET, FANCM, BUB1B, PTEN, LZTR1, RB1, FANCD2, PTPN11, SMARCE1, FANCL, FANCI, ATM, ERCC2, SUFU, NF1, PALB2, RECQL4, MRE11, ALK, MSH2, TSC1, SMAD4, SMARCB1, RAD50, CHEK2, FLCN, NF2, PTCH1, CDKN1B, CDK4, MEN1, XRCC2, NBN, HRAS, SDHB, FANCE, KIT, AKT1, FANCA, XPA, BLM, NTRK1, VHL, APC, PRKAR1A, ERCC1, MET, CDKN2A, WRN, RAD51C, POLD1, TP53, ATR, SDHA, SDHD, MSH6, PMS2, ERCC6, BRCA2, TMEM127, FANCC, SLX4, ERCC8, ERCC5, POLH, PIK3CA, FH, SMARCA4, MITF, DICER1, GLI3, FANCG, ERCC4, MAX, MLH1, BRCA1, GNA11, BAP1, PDGFRA, BRIP1, POLE, TSC2, BARD1, ERCC3, STK11, PHOX2B, XPC, MSH3, SDHC
